Paper: PMC11999289
Source: Rummagene, which extracts columns of genes from supplementary tables. Genes are given as human symbols even where the study used another organism, and not in the table's order.

Column: mmc1.pdf-3-Gene_name
Genes (22): F5 FCGR3A FAH LTF GSS MINPP1 LYVE1 GP5 PPBP MMP9 LCP1 SPARC LTBP1 CALU APP CCN2 NIF3L1 FOLR2 PEPD LYZ FCGBP CRISP3

Column: mmc1.pdf-6-Gene_name
Genes (27): MARCO LYZ CTSF ADA2 B3GNT2 MINPP1 VTN CD93 CTSS GNPTG FGL2 C8A ITIH4 FGA FCGBP FAM3C OSCAR LYVE1 THBS4 HGFAC MMP2 PRG2 NEO1 APCS C8G TGFBR3 CD44
